Source: Rummagene, which extracts columns of genes from supplementary tables. Genes are given as human symbols even where the study used another organism, and not in the table's order.

Genes (19): ABRACL, AGT, APOB, APOM, CFL1, COTL1, GPI, KLHL42, MAPRE2, PARVB, PGK1, PM20D1, POTEJ, SERPINB1, TPM1, TPM4, TXNRD2, YWHAH, YWHAZ
Column: medscimonit-26-e924882.nxml--Gene_name
Caption: family protein ABRACL, Kelch domain containing 5, and POTE ankyrin domain family member J (**Table 4**)  Top 15 down-regulated proteins, Apo-lipoproteins and energy metabolism related proteinsTXNRD2ABRACLKLHDC5POTEJMAPRE2COTL1YWHAZYWHAHHEL-S-265CFL1AGTPARVBHEL57TPM4APOBAPOMGPIPM20D1PGK1

Paper: PMC7418484
